Gene lists read by software from the paper's tables and supplementary files (Rummagene). Names were converted to human gene symbols, whatever the organism studied; row order is not kept.

Genes (7): CDX2, FN1, GATA6, KLF4, KRT18, NANOG, POU5F1
Column: 1471-213X-13-32.nxml--Name; 1471-213X-13-32.pdf-2-Name
Caption: as a calibrator. Gene expression levels were normalised to the expression level of the **1**  Primer pairs and annealing conditions used for the real-time PCR gene expression analysesCDX2c-MYCFN1KLF4KRT18NANOGOCT4GATA6REX118S rRNA

Paper: PMC3751447
